Paper: PMC3846593
Gene lists read by software from the paper's tables and supplementary files (Rummagene). Names were converted to human gene symbols, whatever the organism studied; row order is not kept.

Column: 1477-7827-11-85.pdf-5-Gene
Genes (13): ACP3, ALB, AZGP1, CLU, CST4, FN1, KLK3, LGALS3BP, LTF, MIF, PIP, SEMG1, SEMG2
